Paper: PMC11574242 (part 1 of 5)
Gene lists read by software from the paper's tables and supplementary files (Rummagene). Names were converted to human gene symbols, whatever the organism studied; row order is not kept.

Column: 41598_2024_70455_MOESM4_ESM.xlsx-overlapped_47-BRAF
Genes (46): ERBB4, HOXD9, GPM6A, RAB11A, ALDH1A1, TFCP2, NEDD9, UBE3C, CARD11, CDK6, HOXD13, USP4, AGFG1, FEZF1, TGFB1, CTNND2, AFF3, CFLAR, TLE1, INTS2, LAPTM4B, BCL2L1, CREB1, MERTK, GFI1B, SPAG9, NCOA3, ALK, IST1, ARHGEF2, CXCR4, RERE, PAK5, JUP, PML, FEV, MAML2, PAX3, STAT3, JAK1, BARD1, FOXO1, WNT10A, PIGU, IDH1, CDK5R2

Column: 41598_2024_70455_MOESM4_ESM.xlsx-overlapped_119-MERTK
Genes (118): CDK8, WWTR1, NCOA3, CTNND2, TPD52, E2F5, SWAP70, FOSL1, NEDD9, TRIO, EGFR, DDHD2, RSF1, INTS7, CCDC6, BOC, MAML2, ALK, TRIB2, UBE3C, CDH17, ZFAND4, SATB1, RUNX3, FGFR2, NINL, SERTAD2, FLT3, KLF5, COPS5, PLAC8, KSR2, GMNN, PIK3CA, FOXP1, MITF, BANP, CDK14, CHL1, MEF2C, SREBF1, PARM1, KDM2A, SLC3A2, RAF1, YWHAZ, PRDM15, PIGU, AKT2, MECOM, INTS5, EPS8, MTDH, FIP1L1, BCL11A, PIR, FGF4, PRDM14, ERBB4, CUX1, MLLT3, EML4, CTTN, EIF3E, GRK3, MN1, RBM14, REL, CDX2, AFF3, BAALC, TP63, INPPL1, RFC3, GLI2, IST1, AKAP9, FNDC3B, PPARG, PAK5, FGF3, LSM1, GAB2, RUNX1T1, LAPTM4B, EPCAM, RERE, DIS3, KDM4C, IGF1R, PARK7, ROS1, AR, NFIB, CSNK2A2, SRSF6, INTS8, PTCH1, MACROD1, LMO1, ETV1, FOXO1, INTS4, RUNX1, FYN, CAMK1D, CAPG, MRTFB, PAK1, TBC1D1, MYCN, ACTN4, ERBB3, ERG, CCND1, MEIS1, TLE1, PRKCE

Column: 41598_2024_70455_MOESM5_ESM.xlsx-up_CRA_vs_HC-Unnamed_32
Genes (1891): LRRC74A, UBXN1, ANKRD30A, ONECUT1, LIN7A, UBR4, XNDC1N, SLC25A16, EPB41L5, COA4, CNTN6, OSER1, PRDM2, DZANK1, VAT1L, UBASH3B, ARSH, NUP205, BRMS1, CDH11, ALMS1, DOCK1, YWHAE, SLC3A2, KPNA7, CDK2AP2, MAP3K3, CDK7, TRIM14, WNT7B, TRIO, BRF1, ERCC6L2, ZNF273, VPS8, DPM1, KRTAP5-8, NTN4, SLC45A4, KRTAP5-11, NOS1AP, DYSF, CPEB4, RYR2, MYO10, CST6, PPME1, ATXN7, ADAM9, LRRN3, RBFOX1, ABTB2, COL21A1, SH3PXD2B, CAPN1, C20orf173, PLEKHA7, G3BP1, XYLT1, TOMM20, CCDC3, CHCT1, CCDC93, EPB41L2, RUFY1, SLC22A24, CDCA5, GPD2, ZNF487, GRM8, ZNF429, COBL, MYO1E, GPHN, SPIDR, HIVEP2, TGM2, PDLIM5, ARHGAP24, ATP6V1H, CACNA2D1, SLC20A2, ATG2A, KCNK2, LRCH2, LRRC2, TLDC2, ENAM, GTF2IRD2B, MEN1, MEI4, TAX1BP1, RALY, EPHA5, MAJIN, SSH3, ACSS3, PTER, SPATA22, LDB2, RAMP3, PLCB3, PAAF1, CCDC127, RBM14, LRCH3, EYA1, SDSL, LAMC1, NUP133, CA10, CD96, SF1, CHN1, DNM3, RASA2, LRP5, PTPRF, AZIN1, CHD6, DCLK2, MAP2K5, VPS45, AFAP1L2, DNAJA3, MAN2A1, CDC42, ABCA12, CAMTA1, RALYL, HNRNPUL1, RYR3, SMYD3, GDPD5, ANXA13, CRY2, FILIP1, DAPL1, SERTAD2, WASF1, PDE10A, ZNF610, SMOC2, DTNBP1, GGT7, FOXP1, CELF5, URB2, PTPRG, SLC4A5, SCAND1, DNAJC6, PDZRN4, CTNNBL1, ITGA9, PANK1, WFDC12, ATP8A2, ABCA13, AK5, WDR19, TP53RK, WSCD2, GNG3, PRUNE2, HERC1, ARAP1, CTSF, ERI2, SORCS1, BRWD1, PDE7B, WBP2NL, ZBTB3, CSMD2, SCN7A, PRKD1, LAMTOR1, MPRIP, NAV3, TEX264, RGS7, ADH4, MAP3K8, P2RY6, LCLAT1, ASRGL1, DMD, LAMB4, SPTSSA, EMILIN3, STX12, ADAMTS12, ADAM22, SHH, CCDC186, LRRC42, FLT1, ZNF114, MYO1B, GRAMD1A, FEZ2, RSBN1L, MNMIP1, VWC2L, USP31, PACRG, POLR2G, USP34, CPNE1, TRAT1, DENND1B, MAP4K4, ACOT8, REV3L, TTC28, SEC14L1, PRKCE, AK8, PARD3B, BPNT2, FAH, NRCAM, AK9, XRRA1, PTPN11, KCNN2, THAP12, LAMA3, ERMP1, SAMD12, GRM5, TASP1, BICD1, ARHGAP40, KRTAP5-7, NIM1K, FIBP, ANKEF1, PARP11, RASGRP2, EIPR1, ATP10B, VPS13D, BEND5, KIF16B, ELL2, SRPK2, RBMXL1, ITGAE, MMP24, GADL1, LRRN4CL, RHOH, DBNDD2, SLC2A10, CLPB, STAT3, NRXN1, IMPA1, TIGD3, TBC1D30, RAD18, CDH22, TMEM212, MSI2, SCEL, NEK7, ANGPT1, HNRNPUL2, ADAMTS3, PPP3R1, KLHL22, SPINDOC, MCU, KCNK15, COX10, AFF3, C2, HMGCR, DIS3L2, NMNAT3, LRP1B, ERC1, C11orf24, CLBA1, HDAC9, TYW1, L3MBTL4, PIGU, DPY19L3, SAMHD1, FAM13A, FOCAD, CPED1, NCALD, TNNC2, FGD4, IL15RA, ATXN7L1, STK10, HMCN1, NUDT8, ACACB, ZSWIM3, NFATC3, TSKU, TMEM223, ADGRL3, TGFA, STXBP5, PPP1R16B, RFT1, CYTH1, RGS3, HSPG2, BLCAP, TAF1A, AIMP2, DPP6, BCAS3, YEATS2, YIF1A, POU6F2, TGFBI, BRME1, HGF, WNT11, SLC2A9, DYNC2I2, LANCL2, CCN5, ADAM2, FOSL1, PARM1, NANS, LRRC32, CACNA1E, ATG14, RBPJ, NAA40, ZMYND11, NCOA6, AKAP6, DRICH1, AUTS2, PXDNL, LRSAM1, MTPAP, ASTN2, PLCE1, ACADL, SLC16A12, COP1, DUXA, CPNE4, WFDC11, KCNK7, SHISA6, ELAVL2, CCSER1, NDST1, HFM1, FLVCR2, GTF2H1, ABLIM1, RELT, WWC1, TRMT112, FER, GMCL1, PDE2A, PITPNM1, DOCK3, WFDC6, SRP72, HSD17B4, SLC10A7, RUNX1, PLCB1, LEPROTL1, SLC39A11, EVL, WFDC10A, MRPS23, GALNT9, SOCS5, TMEM38A, PREX2, PPM1A, BACH2, EIF6, FRMD8, UNC93B1, SLC22A11, CD200, B4GAT1, RILPL1, CELSR1, ACTR5, CSNK1G3, NRXN2, BAD, NAALADL2, POLD4, AP1S3, NUGGC, ATF7-NPFF, STX5, CDC42BPG, EHBP1, ADA, GPR137, PHACTR1, PARD3, KIF6, TMEM151A, DGLUCY, TSPAN1, TNPO1, RCE1, ATP8A1, IKBKB, KYNU, DEFB108B, CRHR2, A1CF, SH3RF3, CDH4, UCP2, EXPH5, LTO1, KDM7A, BRAF, EFEMP2, SI, PLEKHB1, N4BP3, SNX3, ADAM12, ACVR2B, IFI35, PLXNA4, TRPT1, TECR, ANKS1B, FERMT3, DENND2B, TBC1D15, SPTBN2, CDC42EP2, MRPL11, MYH15, SYNE2, EARS2, RNF121, SIPA1L1, DIAPH3, AVEN, EHMT1, VEGFB, RBL1, PDE4D, SEMG2, INTS6, HECTD1, BANF1, ABTB3, ZPBP, MOSMO, TRPS1, TMEM132D, PPP3CA, MACO1, DECR1, SNX15, ACER3, RAB1B, PDE1C, RNF130, KLF13, SKI, MAML2, SECISBP2L, R3HDML, GRIN2A, CTNNA2, LRRC7, MGAM, PAWR, SLC39A14, CFAP58, FRMD6, EPCIP, MCTP2, SPINT3, CNTN5, TCF4, NEBL, CSTPP1, CECR2, RIMS4, POPDC3, PLAAT5, HACD1, CYTH3, LRRC9, TBK1, ESR1, PRR4, EML1, RBM20, RBM4B, CDK15, FAF1, CTDP1, ACSS2, ERG28, BATF2, TMOD3, PHACTR2, TRIP12, TMEM184B, DHCR7, SYT1, EYS, DLGAP1, AMFR, CDH12, MAGI2, PTPRD, FAT3, TP53TG5, ARRB1, ECT2L, CLCN6, STAG2, SRBD1, CLEC16A, XPR1, FAU, RBM4, HNRNPA1L2, MAFB, CHST9, DDX31, TMEM178B, ATP2B2, ADGRV1, GFM1, PTPRR, P2RY2, NLRP8, GPR137C, BCL11B, CC2D2A, SLC22A12, GAB3, ZCWPW2, TAF6L, RTF2, MED25, SCAMP2, TOMM34, CHD7, PKN2, PKD1, PLAAT3, POLR1G, PAG1, SAMD5, KCNK4, NETO1, MYT1L, TIMM22, CLCF1, FBXL7, SEM1, CCDC69, SPINT4, ASPA, PTK2B, CHMP3, DUSP22, ARFGEF3, NAAA, KIAA1958, CREB5, STXBP6, CCDC85B, SLC22A9, TENT5A, RIGI, PGAP4, CORO7, SGK2, NPHP1, DNTTIP1, EPHA6, GANAB, SOX6, KAT5, FARS2, EGLN3, GPC5, TMEM150C, DHX35, RAD51B, LXN, ELMO1, SF3B2, TNRC18, DSCAM, GRID1, ALDH3B1, PSMB2, VAV3, KCNH7, EXOSC7, MAP4K2, SH3BP4, CHSY3, SART1, CLDN16, NFATC2, TMEM40, SCAPER, METTL25, SNED1, PGM1, TRAF3, APLF, ITIH5, CARNS1, MTOR, FBXW11, NLGN1, TJP2, CRBN, NPIPA6, DGKI, LATS1, RBM39, SLC14A2, ACTL6A, KIF26B, NUP37, LPIN3, LSAMP, OLFM2, DSG2, SHANK2, LINGO2, KMT5B, CHCHD3, SLC7A6OS, STK32B, NRF1, KCNMB2, BTBD7, IRAG1, SLFN11, COMMD10, JMJD1C, VOPP1, TAF1B, SLC22A8, IQGAP1, ZCCHC4, ADGRF4, PTPRK, EIF1AD, HRH1, STS, WFDC5, MVB12A, RNF144B, HIPK2, RBMS3, CNIH2, BFSP1, ROR2, GAL, KCNIP4, FADD, FNDC3B, STK32C, PELI3, TRIP11, OCSTAMP, TPCN2, ELMO2, AGMO, CALN1, ITGA11, TAF3, F13A1, ANKRD62, FGF19, ZBTB20, GNGT1, EXT1, MLKL, SUGCT, EHD1, MED12L, MGRN1, NPC1, TENM2, ARHGAP26, TMOD1, LTBP3, ACSL6, CPA1, KLRG1, EXTL2, TCIRG1, CEP20, FBXW8, HECW1, PTPRT, TBX10, KCNS1, PRKAG2, GGA3, NDRG3, DAW1, TPBGL, CAV2, LRRC4C, CNKSR2, CDK14, PAQR5, YAP1, SLCO5A1, ZFHX3, LRRK2, HSPBAP1, ROBO2, ITPR2, OR8H2, MTM1, CDH18, FAT4, CCDC87, PIK3C3, PCDH9, INSL4, MTMR7, SYS1, MPV17L, ASAP2, STK17B, PPP1R14B, SUMF1, AASS, ZNF609, CEP128, USP50, EP400, FAM3B, CKAP5, HERC4, KRTAP5-9, CSKMT, GRM7, CSE1L, DDX60, TMEM134, XPNPEP3, MAST4, TEAD1, HPS4, DLG1, ERC2, MRPS5, BLTP3B, RALGAPA2, PI3, ZFPL1, SCML2, PTEN, PBX1, RERG, EIF2S2, ESRRG, PRKAR1B, DMAC1, ANO1, ZNHIT2, ALDH1L1, PXMP2, KLHL1, EPHB1, GALNT2, GBP3, ZMYND8, CDCP1, TM7SF2, NKAIN2, SLAIN2, ZHX3, ADAMTSL1, KCNN3, SPACA7, TTBK1, ADCY10, DCLK1, AMBRA1, UBE2C, RPS6KB2, TC2N, MACROD1, ADAMTS18, WDR41, METTL16, RNF169, TAF4B, KCNJ6, TPRA1, PGM2L1, IQCK, NCOR1, ST8SIA4, CSNK2A1, PVR, TUT1, SH3BGRL2, RFX4, MKLN1, PABPC1L, RTN1, WDR7, OR7D2, NCOA5, RPL27A, PPP2R5C, CLEC5A, PPP6R3, MAP3K13, WDSUB1, SEC23B, SRSF6, MYO5A, SEC14L5, FGGY, SLIT3, SIVA1, NTM, KIF21A, OPCML, MYRFL, C1RL, GALNTL6, ANP32B, BBS9, MYO1H, SLC25A23, PABPC1, TESMIN, PAK2, JPH2, MON2, PC, CABP4, MACROD2, ZNF845, ARL2, FCHSD2, FLRT2, ABHD13, TNR, ZNF143, SLC32A1, RANGAP1, MED13, CNOT9, DBF4B, CEP112, FKBP2, ABCA1, ZNF334, GPRIN3, PHETA2, SACK1C, MTCL2, MALRD1, ROCK2, CACNB2, ZSCAN31, CTNNA3, NPAS4, RPS13, PLAAT4, NUP210, AFF1, SHQ1, SLC25A45, PRDX5, SLC66A3, RS1, RTKN2, MARF1, CREBBP, ZNF536, FBN2, BTG3, MAP4K3, ELFN2, ATP9A, TFB2M, STXBP5L, SEMA6D, CLNK, PRKN, GALK2, ZNF236, LAMA2, NR5A2, SLC38A1, PIK3C2G, GNA14, SEMA3C, SEMA3A, SLC22A23, C5AR2, CCDC88A, FBN1, SPAG16, ZNF697, COL13A1, LMO7, MSR1, SPOCK3, R3HDM2, OR9Q1, SPAG9, TMEM179B, PLOD2, FSTL5, OSBPL10, LRRFIP2, CDYL, PTPRB, RTTN, THSD7A, ITK, SUCLG2, TRPM3, TMEM108, KIFC3, PLTP, ADARB2, SMS, VGLL3, DNER, ATG16L2, ACOX1, RBM14-RBM4, ANKRD34C, SYT12, SGCD, DOCK10, EPB41L1, SUPT3H, SLC29A2, NFE2L3, TRMT5, EPN2, SND1, SGCZ, MROH2B, TMEM260, PDGFC, CFAP210, SBF2, BLVRB, PKHD1, HPCAL1, TMCC1, KYAT3, IL33, PBX3, PLEKHA5, TSHZ1, OTUB1, SCYL1, AIDA, STIM2, ZNF783, DIP2B, SLC12A5, EFCAB9, RPN2, FOXJ3, B3GLCT, GRK2, DNAH6, KCNS3, WFDC13, ANKFN1, ANKDD1A, TUBA3C, ZNF33A, PYGM, PTPRN2, PCIF1, CDIN1, MTHFD2L, TSPAN2, CTNND2, PTPN12, ADCK1, WFDC10B, MPZL1, PCMTD2, ABCA4, TBCD, FAM76B, SLC22A6, JPH1, NDUFAF6, PCDH7, TGIF2-RAB5IF, HIP1, AQP8, P3H2, DMXL1, CCS, GTSE1, TRPC4AP, KCNE3, CMIP, IL1RAPL1, GABRG1, ARHGAP30, FHIT, WDR74, GHRH, STX8, ABCC1, COG6, DYNC2H1, PAPPA, B3GAT3, DYNLRB1, ZKSCAN2, AKAP13, COL28A1, FBXL13, TMEM117, EPPIN, PAPOLA, FOLR2, SLC8A1, PCDH15, ZNF326, ADH1B, SLC35F1, TAFA5, PTPRM, TBCEL, ERG, TTPAL, PEX3, TBC1D2, DNAJB13, FAM216A, HEATR5B, DGKB, LCOR, USP12, PPTC7, PHKB, PADI2, EMSY, EIF2S1, PLA2G1B, SELENOM, TMEM17, CPB2, CDC73, DPP3, PYGB, ZNF423, RAD9A, HNF4A, RBM12, ARNT2, ABL1, FITM2, FMNL2, PDIA5, VWC2, CABP2, DLK1, ANPEP, DAPK1, NNAT, CHKA, HACD2, RNF128, STAMBP, SRFBP1, PWWP2A, KCNU1, COX8A, DCC, OGDH, STAM, MYO5B, PLEKHB2, ARL13A, CRACR2A, SSH2, CPA6, YJU2, RBPJL, TOX, TMEM52B, PDE1A, CAMK1D, ALG14, SPATA16, SHROOM3, GTSF1L, CSMD1, EYA4, SYVN1, SARNP, ABCC8, SHROOM2, PKIA, TMEM130, PLAAT2, GAL3ST3, RPRD1B, STAG1, ZDHHC24, NPIPA5, FOLR3, CHST7, SPTLC2, SART3, TUBGCP4, TENM4, GULP1, UQCR11, ZBTB44, MX2, SLC22A25, CABIN1, RAD54B, HEXIM1, DLGAP4, FRMD5, SYNE1, GDF5, SPATA2, LRRC1, MRPL33, KIAA1328, AKAP19, STON2, BBS4, SERINC3, ENOX1, GSK3B, EPHA3, CFAP47, TOX2, ZBTB49, SLC4A10, TAFA2, CDK5RAP2, CHRM1, EFCAB5, AIP, CLMP, GMDS, PTPRS, MAP3K11, L3MBTL1, ADGRG6, PPP1R3F, NALCN, PRPS1, EIF4EBP2, PCED1B, CPT1A, DCLRE1A, CFB, CAPN8, GNB4, FABP12, WFDC8, GPHA2, ANKRD13D, CD46, PCNX3, SLC7A6, OR2AT4, RTN4, AAR2, CDC42BPA, CERS6, PTGFR, LHFPL3, C11orf68, SLC9B2, STIP1, PRKCZ, UBE2R2, RRAS2, SNX32, GPM6A, UVRAG, MTUS1, RAB6A, NCKAP5, TMC7, PLD1, PATJ, B3GNT3, GALNT11, NRK, MOB1B, RGS22, CDH6, CDA, SLC13A3, CUBN, HPSE2, ZDHHC14, WDR72, FGF4, ATF7, PGAM5, NEDD4L, B3GNT6, RARB, APIP, NSG2, USP24, POLA2, AHCY, MCTP1, RAP1GDS1, MAP1LC3A, TRIM25, LBHD1, ATRNL1, NLK, NUMA1, KCNQ5, DIS3L, RELA, VIT, DYTN, ASIP, RABGAP1L, AMPH, CHCHD6, PCBD2, MRPL49, CTSA, KLHL4, ESRRA, VPS51, TNS1, NPIPA7, CTSW, GRM3, CD40, BSCL2, TNPO3, PAXIP1, PCCA, HTR2C, PDE11A, DCUN1D3, SNX29, GRAMD4, CATSPERZ, ERGIC3, MS4A10, KDM4C, ARHGEF17, TMEM232, LRCH1, VAMP4, ZC3H6, SERPINA5, AOC3, CELA2B, FAM186B, MTUS2, SLC12A2, DPF2, MITD1, SCFD1, CADPS, NDUFV1, GPC6, ZNF407, AP5B1, UQCC3, ST7, EEF1G, NR3C1, KDM2A, DSN1, SH3RF2, MYO16, PLSCR1, CCND1, SERPINE2, PTK2, FAM107B, C12orf75, CDS2, IL36R, U2SURP, NPRL3, DTD1, TENM3, ARHGAP22, ATP11B, FGF13, AHNAK, FRMD4A, CTTN, PIEZO2, VMP1, HVCN1, PDE6A, SIAE, TTN, FSHR, AGBL4, FGF10, NXF1, RASGRF2, MUS81, ADGRA3, GLIS3, LIPT1, WDR37, POLE2, RPN1, POU2F1, PTBP3, MOXD1, LRRC36, CLPTM1L, KIAA1755, RIMS1, TIAM2, RALGAPB, GNG2, ABCC2, PSD3, P4HA3, POR, SPATA25, UNC13B, ARHGAP6, MAP6, LRP2, SPATA9, CACNA1A, NT5DC4, MRPL48, COL8A1, CDNF, TRAPPC9, NME7, TFAP2D, LIPT2, FGFR1, CCDC60, NALF1, NUP210L, UGGT2, FANK1, LBP, NOMO3, ERBB4, GLYAT, RNASEH2C, MYH13, GDAP1L1, VPS13C, CDK8, CNTNAP2, TBC1D4, MYL9, AMPD3, GTF2IRD1, BRCA1, TMEM132B, LYPD6B, MGAT4C, HS6ST3, MYO9A, CEP295, MRPL21, MPHOSPH8, MUC7, AOAH, SCGB1A1, ADAMTS20, ACY3, CCDC171, MECOM, ZNRF1, TSHZ2, RUNX2, CNBD2, ABAT, CFAP95, NUP85, DLG2, TGIF2, EDEM2, MORF4L1, FBXO22, GALNT14, PGLYRP2, RABGAP1, COL4A6, CHST11, LRBA, COA6, FAM124A, NDUFV3, RFX2, CCDC102B, WDR11, MRPL37, CCDC88B, POLR1A, USP32, PIGT, CROCC, ZRANB3, COL25A1, CHRDL2, ABI1, HHAT, ZFR, PHOX2A, MPP7, EMCN, TTC9C, MAPRE2, RSU1, SLC27A6, TOP1, FMR1NB, KLHL35, AGO2, FOLR1, ROM1, RIMS2, GZF1, VWA8, C1orf87, TMLHE, DYRK2, CSMD3, MMP9, ZNF83, STOX2, TRAPPC8, MRGPRF, CENPP, FBXW7, FOXO3, MTCL1, XKR6, WAPL, PREP, PAPSS2, IGF2BP2, P2RY14, TTLL5, C8orf34, EPPIN-WFDC6, CATSPERH, PPP2R5B, NUDT22, FSBP, DAGLB, CORO7-PAM16, RFESD, SPDYC, ELAVL3, ANTXR1, KRTAP5-10, MARK2, CTBP2, BLVRA, MOGAT2, ESRRB, UBAC2, INO80E, CFAP221, C10orf90, OMP, EXOC4, TRAPPC13, VSTM2L, RIC1, WNT3, IFT27, ERCC1, SEMG1, TMEM132C, SERPINH1, RIN1, JHY, ATP9B, TOP6BL, CAPZB, MDH2, FAM135B, DRD3, POLD3, YIPF7, NDUFS8, BPI, THSD4, TBC1D10C, ROMO1, RNF185, QTMAN, PPP1CA, SACK1D, INTS5, CD58, KIF13A, BLTP3A, IFRD1, SAMD8, RBBP7, PPFIBP2, ADNP, PRDM15, ZFYVE16, XKR4, ABCB10, ERICH3, DDX10, LNPK, SEMA3D, KIR3DL1, MATN4, OSBPL6, GRIK1, RGS9, HECW2, BCL2, MMP16, FAM241A, UBE2QL1, WWP1, TMCC2, ZNF804A, BBOX1, SLA2, KLF10, IL18BP, TRPC6, BBS1, KHDRBS2, UCP3, DRAP1, REEP1, FER1L6, FAM169A, SEMA3E, GRID2, RGS6, ZFPM2, ASTN1, FHOD3, MTA2, CFAP299, IGHMBP2, MEIG1, C1QL3, TTC17, SLC25A12, ZNF875, GSS, DIPK1A, VPS52, SIPA1, UGGT1, MSRA, GOLM1, NFS1, STARD10, TBC1D5, IWS1, BMERB1, SLCO2B1, KCND2, BRINP3, DAB1, WFDC2, DHCR24, TIAM1, RPS6KA4, HLA-DMA, DNAJC4, OVOL1, MYH7B, BBIP1, SLPI, STEAP1B, GTF2B, CNTNAP4, ZNF573, AKAP9, M1AP, TDRD9, PKIG, EYA2, SGIP1, TANC2, CFL1, NSMCE2, CUX2, NEK10, C2CD3, OTC, EHBP1L1, GVQW3, LRFN4, SGK1, PRPF40B, DZIP1, IL16, SAC3D1, ELAVL4, RPS3, TP53INP2, ASB8, KLC2, CHMP4B, TTI1, TCF7L1, SEMA5B, ACOT12, RAB5IF, SRGAP1, PDP1, PACS1, ATG3, PRKG1, SNX21, CUX1, GYPB, GBF1, PCSK9, EML3, FOXP2, NRG3, BPNT1, GCN1, NAALADL1, PRX, CCDC91, ZNF736, SLC35H1, NADSYN1, ALG13, GRB14, SPAG4, ESPN, ABCC6, ZSWIM1, RTN3, HMCN2, VTI1A, LRRC8A, GABRG2, SYCP2L, PLCD4, DSE, UBN2, RGS14, DGAT2, MTCH2, STMN4, FLCN, ABLIM2, ROBO1, OCA2, NADK, IL11RA, MAIP1, MROH8, ALDH3B2, POU2AF2, NEU3, PPFIA1, IFT52, UQCC1, SCGB1D4, RCOR2, DRD2, ZNF699, SLC30A7, GSTP1, LIPE, PPP2R5E, TBCK, IL1RAPL2, IL1R1, COL6A3, MRGPRD, IMMP2L, KCNE4, SYN3, ZNRD2, VPS13B, PLPPR1, PHF20, ZNF335, CNTNAP5, MYO3B, LIMCH1, MYH11, FXR1, RXRA, INPP4B, CARD8, SERBP1, CCDC77, UBE2W, ARHGAP28, RBM26, GPR152, NEURL2, LHFPL6, PRKCB, SLC9A2, FRMD4B, CBLB, WWOX, SNTG1, ABL2, CMTM8, BRIP1, MFN1, LCMT1, ZDHHC21, SPDYA, UMODL1, ZNF507, ADIG, CD248, SBK1, IGFBP7, NDE1, SPCS2, RNF103-CHMP3, NRG1, COG5, NEGR1, RNF168, KLHL42, FAM50A, ASAP1, TMED10, EFNA5, RPAP2, ZNF827, SGK3, WFDC3, CAPN5, SNX18, USH2A, AHDC1, STK4, HMGB1, SLC9A9, DNAJC5, PRTFDC1, POLB, CORO1B, PIAS2, KLHL24, PNLDC1, MYBL2, KANK1, REXO1, SPATS2, MYEOV, MARK3, PIR, ATP8B1, FAT2, CATSPER1, LRRC51, MANBAL, SLC26A8, HUNK, PROCR, INPPL1, KAZN, TSNARE1, PDZD2, ZYG11B, ZNF438, PRICKLE2, MS4A13, TFEC, ASIC2, YWHAB, PLCG1, SORCS2, SDC4, ZFYVE28, ICA1L, ST6GALNAC3, LIFR, PTPRCAP, CCNY, MDGA2, NDUFA9, ZNF195, ATL3, FGD6, ITCH, OSBPL11, CDKL5, SRC, WDR64, FGF3, CYB5R5, ST13, SMIM21, CPAMD8, FYTTD1, RMDN2, WDFY3, RNF2, CEP250, WFDC9, DOK6, ISM1, BAZ2B, SLC22A10, HOMER1, NFASC, IGF1R, MEGF11, CRIM1, FBXW2, RHOD, LGALS12, FLRT1, CLCN3, ERI3, BCL2L14, PCLO, FEZ1, PPM1L, SH3TC2, ANAPC15, C11orf86, KIF13B, LPP, GRIK3, SMC6, FAM168A, SCUBE2, KIR2DL4, UGT8, CTPS2, SORBS1, CR2, STAT5B, CHL1, FAM89B, ATP6V0A1, LCT
